Paper: PMC8213025
Gene lists read by software from the paper's tables and supplementary files (Rummagene). Names were converted to human gene symbols, whatever the organism studied; row order is not kept.

Column: DataSheet_1.docx-0-Gene
Caption: The sequences of the primers for the prognostic genes and ACTB are presented in **Table S1**  Click here for additional data file
Genes (7): ACTB AKR1B15 CSPG5 ELOVL3 FABP6 G6PD HMMR

Column: DataSheet_1.docx-1-gene
Caption: The sequences of the primers for the prognostic genes and ACTB are presented in **Table S1**  Click here for additional data file
Genes (40): ACAN AKR1B15 ALOX15B ALPI ASPNAT B3GALT1 B4GALNT1 B4GALNT2 BCAN CEMIP CERS1 CHST6 CKMT1A CKMT1B CPNE7 CSPG5 CYP17A1 CYP19A1 CYP2C19 DIO2 DUOX1 ELOVL3 FABP4 FABP6 FUT2 G6PD GPC3 HMMR HPSE2 NDST3 NQO1 PLA2G4F PYCR1 RPL10L SLC44A5 SLC5A5 SLC6A7 SLC6A8 STAB2 TYRP1

Column: DataSheet_1.docx-2-gene
Caption: The sequences of the primers for the prognostic genes and ACTB are presented in **Table S1**  Click here for additional data file
Genes (162): AACS ABCC1 ABCC5 ACACA ACAT1 ACOT12 ACOT7 AGPS AGRN AKR1B15 ALDOA AMD1 ASNS ASRGL1 B3GALNT1 B3GAT3 B4GALT2 B4GALT3 B4GALT4 B4GALT5 BCAT1 BDH1 CERS5 CERS6 CHPF2 CPS1 CSAD CSNK2A2 CSPG5 CTSA CYP27A1 CYP2C9 DGAT2L6 DLAT DMGDH EEF1E1 ELOVL1 ELOVL3 ENO1 ENOPH1 FABP5 FABP6 FTCD G6PC1 G6PD GALNS GAPDH GAPDHS GCDH GDPD1 GLA GLS GLTP GNPDA1 GNPDA2 GOT2 GPC1 GPD1L GPD2 GSR GYG1 HAO1 HEXB HILPDA HK2 HMMR HS2ST1 IARS1 IVD IYD KPNB1 LALBA LARS1 LCLAT1 LHB LPCAT1 LPCAT4 MARS1 MBOAT2 MBOAT7 ME1 MED10 MED15 MED17 MED19 MED22 MED6 MED8 MTMR2 NDC1 NFYC NPAS2 NUP107 NUP155 NUP188 NUP205 NUP210 NUP37 NUP43 NUP62 NUP85 NUP93 ODC1 PFKFB4 PFKP PGD PHKA2 PIP4K2A PKM PLAAT1 PLBD1 PLEKHA8 PON1 PPARGC1A PPP1CB PPP1CC PPT1 PRXL2B PSMA1 PSMA5 PSMA7 PSMB2 PSMD1 PSMD11 PSMD13 PSMD14 PSMD2 PSMD6 PSMD9 PSME3 PSPH PTDSS2 PTGS1 PTPMT1 RAE1 RAN RARS1 RIMKLA RPE RPIA RPL17 SARS1 SEC13 SEH1L SGPP2 SLC10A1 SLC27A5 SLC2A1 SLC44A1 SMOX SMS SORD SRD5A3 SRM STARD3NL STARD5 SUMO2 TALDO1 TBL1XR1 TKT TPI1 TXNRD1
